Paper: PMC12634688
Gene lists read by software from the paper's tables and supplementary files (Rummagene). Names were converted to human gene symbols, whatever the organism studied; row order is not kept.

Column: 42003_2025_8975_MOESM1_ESM.pdf-6-Symbol
Genes (22): TMEM176B CRELD2 ATP6V0C MT1M FOSB ZBTB20 PON3 TMEM176A JCHAIN CD74 SELENOK LY6K PDIA4 FKBP11 RACK1 SEL1L CD52 XBP1 PRG2 SELENOS SSR4 HSP90B1
